Source: Rummagene, which extracts columns of genes from supplementary tables. Genes are given as human symbols even where the study used another organism, and not in the table's order.

Genes (5): BAG6, C6orf47, CLIC1, GPANK1, PRB3
Column: 12985_2021_Article_1732.nxml--Group
Caption: occurred more frequently than double (4.3%) and multiple HPV infections (1.8%) shown in Table **2**  Single, double, and multiple HPV infections in different groupsPositive noG1G2G3G4G5G6Total

Paper: PMC8733907
